Paper: PMC11603188
Gene lists read by software from the paper's tables and supplementary files (Rummagene). Names were converted to human gene symbols, whatever the organism studied; row order is not kept.

Column: 41598_2024_79697_MOESM1_ESM.docx-0-Figure_1
Genes (13): FAU HTR1E RPS18 RPS19 RPS20 RPS21 RPS23 RPS24 RPS25 RPS26 RPS27 RPS28 RPS29
